Source: Rummagene, which extracts columns of genes from supplementary tables. Genes are given as human symbols even where the study used another organism, and not in the table's order.

Genes (7): EEF2, EIF4E, PML, PRKAA2, TSC1, ULK2, YWHAE
Column: 12943_2014_Article_1435.nxml--Gene
Caption: with previously published deep sequencing data for MCF-7 cells and the UCSC Genome Browser [**2**]  mTOR Associated miR-155 Target Sequences Expressed in MCF-7 Brest Cancer CellsRhebTSC1p70s6KRictorPRKAA2PMLEEF2DeptorEIF4EULK2YWHAE

Paper: PMC4203920
